Gene lists read by software from the paper's tables and supplementary files (Rummagene). Names were converted to human gene symbols, whatever the organism studied; row order is not kept.

Genes (7): ALDH18A1, HSPE1, YARS1, CLPP, FH, DLD, BCKDHA
Column: v1.xml-Table_4-Item

Paper: PMC13721924
